Paper: PMC12448385
Gene lists read by software from the paper's tables and supplementary files (Rummagene). Names were converted to human gene symbols, whatever the organism studied; row order is not kept.

Column: ziaf130.nxml-Table_1-Gene
Genes (16): ARSB, ARSK, CHST11, CHST14, CHST3, GALNS, GNS, HS2ST1, IDS, PAPSS2, SGSH, SLC26A1, SLC26A2, SLC4A1, SULF1, SUMF1

Column: ziaf130.nxml-Table_3-Gene
Genes (12): CBS, CHST13, CHST3, CTH, GOT1, SGSH, SLC26A11, SQOR, SULF1, SULT1A1, TPST1, UST

Column: table_s1_ziaf130.xlsx-Saos-2-Time
Genes (91): ARSA, ARSB, ARSD, ARSF, ARSG, ARSH, ARSI, ARSJ, ARSK, ARSL, CBS, CDO1, CHST1, CHST10, CHST11, CHST12, CHST13, CHST14, CHST15, CHST2, CHST3, CHST4, CHST5, CHST6, CHST7, CHST8, CHST9, CTH, GAL3ST1, GAL3ST2, GAL3ST3, GAL3ST4, GALNS, GNS, GOT1, HS2ST1, HS3ST1, HS3ST2, HS3ST3A1, HS3ST3B1, HS3ST4, HS3ST5, HS3ST6, HS6ST1, HS6ST2, HS6ST3, IDS, NDST1, NDST2, NDST3, NDST4, PAPSS1, PAPSS2, SGSH, SLC13A1, SLC13A4, SLC26A1, SLC26A11, SLC26A2, SLC26A3, SLC26A6, SLC26A7, SLC26A8, SLC26A9, SLC35B2, SLC35B3, SLC4A1, SQOR, STS, SULF1, SULF2, SULT1A1, SULT1A2, SULT1A3, SULT1A4, SULT1B1, SULT1C2, SULT1C3, SULT1C4, SULT1E1, SULT2A1, SULT2B1, SULT4A1, SULT6B1, SUMF1, SUMF2, SUOX, TPST1, TPST2, TST, UST

Column: table_s2_ziaf130.xlsx-Sheet1-Bone_genes_in_network_clusters
Genes (112): ACAN, ACP5, ACTA2, ADAMTS10, AGPS, ALPL, B3GALT6, BGLAP, BGN, BMP1, BMP2, BMP6, BMPR1B, CA2, CANT1, CDC6, CDKN1C, CDT1, CLCN7, COL10A1, COL11A1, COL11A2, COL1A1, COL1A2, COL2A1, COL9A1, COL9A2, COL9A3, COMP, CRTAP, CSPP1, CTSK, CUL7, DCN, DHCR24, DVL1, DYM, DYNC2H1, EBP, EIF2AK3, ENPP1, ESCO2, EVC, EVC2, FAM20C, FBN1, FBN2, FGFR1, FGFR2, FGFR3, FKBP10, FLNA, FLNB, GNPAT, HSPG2, IBSP, IFITM5, IFT140, IFT172, IFT80, IHH, INPPL1, LBR, LIFR, LRP5, MATN3, MMP9, MYO18B, NEK1, NPR2, NT5E, OBSL1, ORC1, ORC4, ORC6, P3H1, PCNT, PEX7, PHEX, PHOSPHO1, PISD, PLOD2, PLS3, POSTN, PPIB, PTH1R, ROR2, RUNX2, SERPINF1, SERPINH1, SLC20A1, SLC39A13, SMAD4, SMARCAL1, SOST, SOX9, SP7, SPARC, SPP1, TCIRG1, TGFB1, TNFRSF11A, TNFRSF11B, TRAPPC2, TRIP11, TRPV4, TTC21B, VDR, WDR19, WDR35, WNT5A, XYLT1
